Source: Rummagene, which extracts columns of genes from supplementary tables. Genes are given as human symbols even where the study used another organism, and not in the table's order.

Genes (23): CDX4, HOXA1, HOXA4, HHEX, DLL4, HOXA2, HOXA7, HOXA5, PECAM1, FOXA2, HOXA9, HOXA10, HOXA3, PTPRC, MIXL1, CDH5, HLF, EOMES, MECOM, MESP1, CDX2, MLLT3, FOXB1
Column: mmc1.pdf-6-Primers; mmc6.pdf-260-Primers

Paper: PMC11072092
